Paper: PMC9536837 (part 3 of 6)
Source: Rummagene, which extracts columns of genes from supplementary tables. Genes are given as human symbols even where the study used another organism, and not in the table's order.

Column: elife-74263-supp7.xlsx-Accessibility_Loss_padj_0_05-Gene_Name
Genes (1385): TMEM247, PGF, CHRNB4, MSX1, RHOU, FBXW4, NOTCH4, APLN, SCARA5, TOGARAM2, PLA1A, TBL1X, BLCAP, PRR9, ZNF627, LYPD6B, CNKSR2, CD6, SH3PXD2B, LRRC4, H3C12, LY6H, ARHGEF26, ATAD2B, MCFD2, RGS12, EDDM3B, TRPV3, MREG, RGS17, COX7B2, PDE10A, TMEM38B, SLCO3A1, DNAJC10, CHRDL2, ZNF462, ISYNA1, ADRA1B, LINC02210-CRHR1, OAS1, DPYSL3, THY1, ISG20, GTF2I, SPPL3, TRABD2A, EYS, SLC10A2, SACM1L, KLF4, HABP2, SPRED2, XKR4, NOL4L, CLEC16A, EPHB3, EYA1, RASGRF1, RUFY4, TPRA1, HMHB1, MGST2, ACTR3B, MID1, XIAP, KIRREL1, TESPA1, SKA1, RERE, PRKCB, FRMD7, SEMA3G, FAM170A, OLFM2, RBP3, GMCL1, MEIKIN, RYR3, RBBP8, MACROH2A2, GUCY2F, CA12, GFOD1, NEO1, CCND2, PTPRR, WLS, SLC16A7, PRKCE, UBIAD1, DNAJC5B, MCF2L2, FGFR1, FAM222A, GRIN2A, PBOV1, HOXB8, NELFCD, TNIK, AGAP3, ZNF367, HAPLN1, PTPRS, CFC1, DUSP4, CWC27, CFAP91, CCR7, IPCEF1, PRR5L, TMPRSS5, GINS3, LMX1A, FAM169A, GDAP1L1, ZNF831, ZIC3, C17orf67, GCNT2, FGD4, GSG1L, BAIAP2L1, TAB2, MLXIP, IMPA2, AP1S2, PIP4K2A, RPS14, C6orf118, SACK1D, RAPH1, TLE4, RPH3A, SCHIP1, SULF2, GTF2IRD1, ARHGAP18, SND1, ARHGEF9, MSI2, ANXA13, BCAR3, IL4R, ANOS1, WFDC3, MEAK7, VDAC2, DUSP6, SH2D1A, SOD3, TBATA, KCNJ5, ACAA2, CPXM1, RHBDF1, ADAR, MGMT, SDC1, SLC39A11, TBX6, SHISA9, FGF17, KIAA1217, JCAD, PARS2, ZFAND3, KCNIP1, FAM124B, LZTS1, GALP, PRIMA1, TAC4, TRPC7, MOB4, ABCG1, MMP21, KCNJ3, PPP1R2C, RGS10, CHRDL1, RPS6KA5, ZNF362, TARP, CRACR2A, ATG16L2, TRIM56, EFHD1, PLAAT3, DOC2B, MAGEC2, HSD17B3, CDH13, PCGF5, MCEE, FSHR, SLC14A2, RAP2A, CHD6, CPLX2, CRTAM, HOXA2, SLC25A18, BPNT2, CDH1, SNTG1, CD83, SGK1, HRG, MOBP, MYL10, TCERG1L, DGKQ, FTMT, EEA1, DENND1A, DNAJC25-GNG10, DES, OSBPL1A, MAP1LC3B2, MAP3K7, ROR2, ADAM7, PRAG1, CLXN, GDPD5, DMRTB1, PPARGC1B, C4BPA, CDX4, H1-0, TGIF1, TMEM163, PPP1R37, TMEM177, DNAH9, TNRC18, P2RX1, MRO, UBE2E1, MTMR2, ELN, TBC1D5, C8B, KLF13, EEF1AKMT1, CD2, LEF1, PLAC1, GCNT4, PTPRM, NEURL3, KRTAP5-7, CD82, SHISA6, CCSER2, GALNT10, SCN5A, CNTN6, GCSAM, PPP1R3C, STH, ABTB3, GLI2, LTA4H, ETV4, KAZN, CDC7, DNAH1, KRABD3, WNT8A, NUAK1, XIRP1, HSPA9, INPP4B, SGPP2, NPPA, HOXD9, ZFR, NBAS, RIPPLY1, CNBD1, MN1, NRG1, WARS1, CNOT2, APOA1, NRP2, DMD, RASEF, HPS1, GFRAL, FBLN1, IQGAP2, NOL4, RAPGEF4, C3orf52, SPATA31D1, CARMIL1, SLC32A1, POLR1A, FOXO3, MTF2, RENBP, LRP8, NMNAT2, EGLN3, SPARCL1, SUSD4, BMPER, UNC5C, SLC45A3, ADAMTS15, MAP4K4, RTN1, THAP12, ZNF280C, HES7, TOR1AIP2, KIT, PNMA6E, CYP26A1, TRMT11, SLC47A1, KCNN1, WNT2B, MFGE8, FAT2, PXN, ERGIC1, WSCD2, SORBS2, DNAJB6, KCNMA1, AGTPBP1, EPHB1, C5orf58, FGF19, CAMK2B, DTYMK, FGF4, INSYN2B, SEMA6D, UQCRHL, INSC, LAMA1, DAGLA, CLDN2, CLEC2L, GDNF, SMARCA1, HOXB7, CELSR1, CES5A, USP43, ISL2, EGFLAM, CXorf51B, EPS8L3, PCDH9, PPP1R14C, CLMP, LMNA, SH2B3, PALLD, CHST12, FAM9C, SMAD3, HMCN2, USP9X, LRRC1, EYA2, COLEC12, PC, IRX1, NRBF2, ABTB1, PLD5, ATP6V1G3, LGALS3, MESP2, INHBE, KCNK5, RBM20, SERPINA5, BPIFB2, NOG, RIOK1, UBE2U, KRT72, TNNI1, ALCAM, BCKDK, TIMP3, ANKRD46, TLR4, CYB561D2, ANG, ITPK1, COLGALT2, TMPRSS7, DNAJB2, FAM120AOS, ACKR3, CYB5R3, SHOX2, HRH2, ACTBL2, HOXB6, CORO1A, LDB2, ARID3B, ZNF521, TNS4, ST6GAL1, TMTC4, KIF6, BCKDHB, CACNA2D2, SLCO4C1, FAM171A1, ZC3H8, PALM2AKAP2, RBM19, ACTC1, COL24A1, SPTAN1, PURG, DDX47, DDX59, SIAH3, ZNF385C, MLYCD, UBTF, NEBL, LHX9, LVRN, ARF1, TANK, FLNB, FASLG, ALDH1L1, EFNA5, NFIL3, CCDC81, TRIM32, CCPG1, STOX2, SLC24A5, REPS1, TAF1B, SLAMF8, BUB3, CCDC33, PHF24, NEU3, ADGRL4, HLF, MFHAS1, CCDC141, SNX16, IL1R1, TENM1, CLSTN2, SEMA5B, ZNF608, ECRG4, SLC24A2, DCP2, RSPO3, LRRC53, N4BP1, TRPC5, C3orf22, ATXN10, SLCO2A1, SEPTIN9, LRRC52, MEOX1, CD34, TBC1D26, GRK7, PDZD2, VIT, TSSC4, VGLL1, CYP11A1, ACTRT1, BCL11B, PCDH7, PAMR1, EXTL3, LDLRAD4, CIROP, LRFN2, CYRIA, MEF2D, FAM9B, AFAP1L2, CCN4, HOXA4, PFKL, FGF3, ENTREP1, CHI3L1, SORBS1, CHODL, GPR137B, NRDE2, ABHD4, QDPR, LRRC18, UGP2, RBFOX2, COL13A1, CDC50B, MYH13, QRFPR, STX8, MYF6, SEC14L1, TPBG, TTLL9, ZNF704, HAND1, SYPL1, ISM1, PCSK1, CITED1, DAPK1, ACTL6A, NCOR2, IL6, FGF8, KIF26B, EPHA4, ACVR2A, PTPRB, AKAIN1, FRMPD4, SPARC, DRD2, AP1G2, GSX1, ALDH1B1, KLHL32, TSKU, EGR3, MIXL1, CTTN, PRNP, ART1, ALPL, BEX3, PNPT1, DPEP1, DUSP26, SMIM20, DPP10, ITPKA, ATF7IP2, PHLDA1, C6, NTPCR, PRSS1, WWP1, CTTNBP2NL, CTNND2, MUC15, HIF1AN, TGM3, DOCK2, SGCD, PDCD6IP, AIG1, MYO1D, ALX4, FGF18, RAB35, CUEDC1, TACR3, CACNG1, PCARE, MAP3K8, PLEKHG3, COX7A2L, RXFP2, SNX19, UQCRFS1, JARID2, SPANXN1, CTDSPL, C11orf87, GMPR, GFRA4, EPHA6, CHSY1, NTS, TRAM2, ARHGAP32, SLC41A2, TEX51, IFT57, RFTN1, ULK4, RAP2B, SPATA7, ENTPD4, ADCY9, SERTAD2, SPOCK2, NMU, RPL38, GSG1, ALPK2, P3H2, KRT19, ADAMTS17, CPNE8, CLEC3B, ARC, GPNMB, TMEM132B, MSGN1, MECOM, ETS1, FOXA1, ST3GAL1, SLC1A7, CCDC88C, PXDC1, RNF152, SHB, PALD1, BMP2, SCML4, PIPOX, ST6GALNAC3, EML1, TMEM178A, FRMD3, PACRG, ATP6AP2, ANKRD7, FAM133A, KLHL29, HNRNPD, ADRA2C, TRIO, ARID5B, SFMBT2, GREM2, DNAJC21, TOM1L2, B3GLCT, SOCS1, RAPGEF5, TAPT1, RHOBTB1, TRERF1, SLC9A9, TRMU, ALDOB, ATP4B, CEACAM8, IPPK, RAB5IF, A2M, GREB1, APLNR, PACRGL, TP53BP2, GFRA3, UGT8, HSPA8, SMIM10, MOAP1, FOXC1, TM9SF4, TRABD2B, TYW5, SCG2, PRPF40A, CCDC150, TRIM29, BMAL1, LRRC55, ITGA5, KCNS3, SCUBE1, TMEM154, GLP1R, VWA2, GAS7, TNFSF18, CERS4, KCNJ6, OTUD7A, TNP1, RELT, STK17B, HEXB, COL11A1, DKK3, SALL3, IKZF1, SFR1, KIAA0232, ST8SIA1, NECTIN1, DPF3, MAFB, ERCC4, C1GALT1, VPS8, LANCL1, NDRG1, GATA4, CDCA2, TJP1, HOXB9, PRKCH, ZIC4, HNF1B, MMP13, PARD3B, MINAR1, FBXO15, MARCHF4, GP2, CPXCR1, SORL1, RUNX3, TLE1, MTPN, PCDH10, PTPRA, TMEM132D, GRIA1, DNAH14, LY6G5C, IGSF21, ADCY2, GCOM1, SLC60A1, INVS, H1-10, TDRD15, WNT2, CNIH3, TSHZ1, CDIPT, SAXO1, GYG1, KRT8, CHAT, TMTC2, SH3GL2, IGDCC3, ANKRD23, SMC6, ABCC6, SERPINE2, CYP7B1, OPCML, PHIP, ZNF860, POM121L12, CDK6, USP13, NR1D2, CASK, DYNLL2, CAMTA1, NARS2, PWWP2B, STC1, GATB, AFF2, MESP1, XYLT2, ABCG2, GRXCR2, KLC2, ZNF423, FOXP1, DLX4, TRMT9B, ZC3HAV1, YEATS2, STARD8, MAPKAP1, PAX2, GBA3, IL1B, LMAN1, LPP, ATPSCKMT, PCSK2, CHMP6, CDH2, ABR, HOXC4, EOGT, CHRM2, TMPRSS4, LETM1, FRMD4A, CYP27C1, LRP5, TAX1BP1, SOX14, VCX2, SYTL5, SPATS2L, HDAC8, HMGB3, MYL2, SIX2, CELF2, CAPG, CLIC5, FMN1, CHGB, SLC25A13, HHIPL2, MRPL33, RAB3B, KCNK16, RASSF5, TBC1D2, RGL4, PDE9A, ICE1, ADAM18, LGSN, VAV3, HOXA9, ENPP6, TNNT2, FBLN7, CNOT6L, GLIS1, KBTBD12, NFYB, ASS1, CD96, PCDH19, PTH1R, CSMD1, RBFOX1, ASB18, OR8B12, DCLK3, SMKR1, EPC2, RASL11B, MERTK, ECE1, NOVA1, SH3PXD2A, PRPF39, CALN1, THBS1, TEX13C, PAK3, MTRES1, TNFRSF18, CKM, NAT2, PARP8, KLF6, CHRM4, NSUN3, LOXL4, RPA4, NTN1, PHACTR1, RNF24, NEU4, CREB5, TNR, CHAC2, CFAP61, SMIM35, SOX3, NTM, CACNA1D, SLC16A2, TGFBR3, MAP6, LFNG, GTF2A1, SLC8A3, NKAIN1, GPIHBP1, TLE3, WNT5B, CABLES1, RSKR, LRP6, HMX1, NF2, APPL2, GRIK3, CARTPT, SPIN2B, NRXN3, ATP2B4, AXDND1, PDZRN3, ST6GAL2, TWIST1, CCL4L2, SNAI1, SIM2, FOXB1, SLC35F6, SH3GLB1, CDH8, ADO, PWWP2A, SIPA1L2, TGFBI, CPE, CHD1, ASNS, MYBPC1, PSMB1, ST8SIA3, GPR26, LIPC, PIGN, C14orf132, LRRC8D, PKNOX2, ANKRD50, CTSO, FZD6, GREB1L, CSMD2, C3orf49, TAS1R2, ELK3, PLEKHA2, PGCKA1, PABPC1, SLC1A5, PKD2L1, MACROD2, SLC22A16, SLC9A8, TOX2, DYSF, ENTHD1, KAT6B, POMT2, KIAA1210, PLP1, C11orf58, RPL21, SEPTIN11, NAV1, TEX14, PSTPIP1, LHFPL6, CLDN24, PLAAT5, TENM2, SFMBT1, PODN, CACNA1E, GZMB, MPZL1, FBN1, DSG4, TGFA, HGFAC, ABCD3, CACNA1I, IFFO2, AXIN2, PJA1, TMEM87B, GOLGA6A, PELI2, ELMO1, CCL26, CHMP4B, UQCC2, SHROOM4, PRCP, FKBP6, RAB33A, MME, TSPYL5, WWOX, ARHGAP24, RAPGEF1, FGF1, PHF14, LIMK2, PMEPA1, ITPR1, STAG2, SLC24A3, GIMAP6, SERPINA1, NR6A1, ABRACL, CNTLN, CAPN13, PSMB5, KAT14, MEX3B, CD9, TEX2, SNX9, NIPAL2, DMRT2, ACAN, FZD10, PGM1, DCAF4, CXCR4, IL13RA1, LGI1, MAGEA6, ZFHX3, OR10D3, ATOH8, CCIN, SS18, HOXC6, LRRC14B, NCKAP5, DCTD, CSK, R3HDM4, LRATD1, FBXW12, TFG, DHX15, C18orf54, CSMD3, SIPA1L3, EVX1, SMNDC1, TFAP2C, UNC5D, ATPAF1, RIC3, KRIT1, PUS10, DUSP22, PLXNA2, ACSBG1, PHEX, TMPRSS11E, MSRA, FTHL17, AXIN1, SHOX, BIRC3, PDK1, GTF3A, COL17A1, PLCL1, CHST2, FAM181A, MARCHF5, KRT71, PEPD, EVPL, HRH1, NAF1, VSTM2L, FAM135B, LRMDA, CYB5D2, TENT5A, HOXC8, ECEL1, DOP1B, UBL4B, RIT2, ATXN7L1, CEP112, CASP7, SYF2, SLITRK6, ZNF611, KHDRBS3, DBX1, MTMR11, NAXD, GRK6, TAF9B, SERINC3, ACTL8, TEAD1, BMAL2, SGSM1, SLC7A9, NNMT, NEDD9, ABRAXAS2, MSN, GSE1, CXCL1, GRPEL2, IQSEC1, DNASE1L3, PRF1, ASXL1, BNIP5, ITGB5, PTPRO, ALK, EFCAB10, PRR23E, NOS1, FAM181B, FAT3, WDR11, PHC1, BHLHE40, ABTB2, CHST1, TSPAN15, PHYHIP, CHIC1, NR5A2, ARHGAP25, KIAA0825, ZNF316, WSB2, NELL1, SH2B2, TMEM235, WDR27, CCDC185, MAGEF1, SLC25A51, DEUP1, DNAAF6, CUL4A, TP53AIP1, HOXB3, PTPRD, SYN3, ABCC1, SOX9, GRIP2, ZBTB10, IL1RAPL2, SPRY2, MTSS1, IL23R, TAF2, C7orf57, TFAP2B, IGF2BP3, MBNL1, KLHDC4, CADM2, PXYLP1, SURF4, ASAP2, RAB38, APCDD1L, CNKSR3, WNT5A, ZDHHC17, PREX1, LRFN5, FGGY, NOX3, FAM76B, KANK4, SLC39A10, ME3, IFITM3, TEX29, STARD4, DRC7, NEUROG3, PBDC1, ZNF564, GNAQ, CPA2, TTC23, GJA1, GCK, CNOT11, MTMR1, AMPD1, MAN2A1, KCNU1, EDAR, ARHGAP28, CDH20, SLC15A5, LIMCH1, PRICKLE1, HOXB13, HTR7, LHFPL2, USP46, DHX35, PPP6R3, COL22A1, ECHDC3, TNFRSF9, IGFBP7, NAA35, SCD5, ZCCHC24, VGLL4, PODXL, AFF1, CACHD1, MYT1, PLEKHA5, MDGA1, UQCR10, FHIT, LBH, PCMTD2, EYA4, RIPPLY2, FGFBP1, REG3G, CDH11, GALNT13, BDKRB2, EBF2, FSCB, KCNH2, CYP51A1, MPP7, TM4SF4, LINGO1, SDK2, CD99L2, BCAR1, HES1, MYH3, WNT3A, BCHE, ABCC3, PTX3, SLC6A18, LIFR, TMEM233, CCDC112, SLIT2, PRTG, CSTF2T, CPA1, ATF7, METTL21C, KIAA1549L, FOLH1, CCDC83, NUAK2, NXPE2, TBX3, OR5H15, SPMIP10, S100A10, SMYD2, GTF3C1, USP38, SMPD3, MCCC2, HSD17B7, CCDC182, TRIB1, INTS10, FRMD6, CLDN23, PDLIM1, DICER1, RBFOX3, PDE2A, PIK3C2B, ASIC2, CPN1, MRPL3, NUP35, ARMC3, TTC39B, DYRK1A, ABCB5, ARHGEF28, GALNT14, MEIS3, DACT2, MINK1, CASZ1, SPTBN1, RNF217, KAZALD1, CDH4, RIN2, ANKRD60, EPHA3, HSPB1, ARHGAP42, IGSF3, GUCA2A, SCN10A, SYNDIG1, ITIH6, CDKL3, SPEG, DUSP5, PIK3R1, GMDS, KCNG1, RBP1, MALSU1, LRGUK, PARP1, SCARB1, RCSD1, SDR16C5, DACT1, TMEM150C, NKX2-8, PRDM5, SLC36A4, ATP6V0D2, CBLN1, SNRPN, HSPG2, SPACA9, ADPGK, CP, FMOD, TCF4, KIAA1671, CAB39L, ADAMTS14, TSC22D3, ARHGAP40, CBY2, PPIF, ZC3H12C, PRUNE2, HOXD3, ADAMTS9, TCP11, CCKBR, SAMD3, GBX2, SLC2A10, CFDP1, PDIA5, CAP2, SOWAHD, SLC30A1, CHST13, GLIPR1, STT3B, TSSK1B, NMBR, CHD7, C14orf180, ZC3H12D, EML4, TIGD2, CAMSAP1, CPHXL, CSF1R, KDR, EDIL3, FZD1, IYD, TSPAN5, SPATA6, CAPN3, DOCK11, MBD2

Column: elife-74263-supp7.xlsx-Accessibility_gain-Nearest_Ensembl
Genes (1925): SH3PXD2A, MAP1LC3A, CDH8, MAP1B, ACSL3, CCDC192, RIMS2, GAST, LRATD1, CBLN1, CYP26A1, LHCGR, MGAT5, DAPL1, NRAP, HSPB3, ADCYAP1, SDS, PHAF1, STK35, GRK7, PPBP, POLI, PTPRK, PIAS2, KALRN, ADAMTS12, C1orf105, GALNT2, DISP1, ZNF436, COL28A1, DUSP4, IL22RA2, ADGRL4, MTNR1B, ANXA3, IL3, FAM107B, PKHD1, GADL1, OR13G1, CYP1B1, EIPR1, USP37, MARCHF1, DAPK1, CSMD2, PCDH17, SYT1, OGFRL1, PTN, VPREB1, SWAP70, BNIP2, ARPC5L, RFPL4B, GPR19, VPS37B, SHISA9, GRAMD2B, TMEM87B, GATB, RIN2, HPS1, SLC17A8, FGF1, DPYS, KLHL29, RPS6KC1, FOXP1, EFNA5, TESPA1, STX18, DST, TNFSF11, SDK2, ROR2, TATDN2, SCML1, LRFN5, EEF2K, AAMDC, OPRD1, TMEM39B, LRRC18, NMNAT2, TGM3, CIMIP2C, JAKMIP3, POT1, COL22A1, CXCL12, PDK1, PHIP, COBL, PNLIPRP3, SOCS1, DIO2, NIBAN1, CABYR, KRT13, INSC, CABP7, GLI2, ARGFX, PGR, PARD3B, ATRNL1, EXT1, TCF20, NSMCE2, POMC, SLC1A7, DCLK2, RHOG, DNAH9, SELL, RBM6, DPF3, CCDC57, ARHGEF18, CTDP1, SORD, GFOD1, SCAND1, KLHL1, LHX8, KLHDC1, P3H2, PALM2AKAP2, MAN2A1, TECRL, ZCCHC7, TARS1, FEM1B, TMEM263, SHROOM2, CTHRC1, CCNF, NSMCE3, FLNB, GRIN2B, RPL38, USP25, APOO, TSPAN12, KLF4, SOST, CRACR2A, ALPK1, RHPN2, BMP2K, STC1, EPHA5, NEK10, VCAN, LHFPL7, RYR3, CXXC4, CMTM8, MYEOV, HK3, ITGB6, SMOC2, PRDM14, TLL2, GLCE, ANP32D, FLT1, C1QTNF9, ELAVL4, MEIS2, XKR9, RND3, CAPN13, HINT1, FSCB, PREP, APOBEC4, ENGASE, FST, CPXCR1, RAP1GAP2, ETDC, HS3ST2, CCDC88C, DCDC1, ERBB2, TCF7L2, FZD8, CSNK1G3, CDH4, SIM1, HTR1E, PLEKHA5, CHSY1, ACO2, LCOR, CD164, WDPCP, SOWAHC, MAP7, CASZ1, GPC6, PRR16, PRKD1, DOCK10, LIPI, ESRRB, ITPR2, MTA3, GJA1, DYNC2LI1, GPRC5C, HHIP, TFAP2B, NAV2, ESRRG, TMEM200A, EPDR1, HTR2C, UGT2A3, MORC3, C6orf89, CALCRL, MTERF4, NEIL3, FDFT1, BDH1, DDX3X, FGD5, CACHD1, SMARCA2, BEND3, SLC44A1, FSHR, GUCY1A2, SMNDC1, TAB2, ABHD2, CFAP418, KPNA1, ZNHIT1, LRBA, TSLIG1, PLD1, VRK2, NMUR2, DUSP10, SLIT2, MMUT, CCDC34, BMP7, MAF, IMMP2L, DLGAP1, GNAL, TRANK1, TFAP4, NXPH1, DNAJC5B, BUB3, TMEM132B, TMEM181, PIK3R3, AIF1L, NELL2, FRMD3, REV1, PELO, EN2, TMEM135, NOBOX, ZNRF4, DEFB112, MOSPD2, SSH1, CCNG1, SMIM12, TMPRSS11E, UQCRFS1, UTP23, NEXMIF, ZNF277, TMEM225, FSD1L, ARHGAP23, ANGPTL2, TFPI2, CSMD3, HTR6, TFDP2, MYSM1, PARD3, IFT38, SPDL1, FLT3, FAM47B, NPTN, BMPR1A, UQCR10, CACNG3, UBE2G2, ALPL, SH2D6, C1orf21, SHISA6, RNF187, SHISA3, CHEK2, SHH, GZMK, EPS15L1, AURKC, NRXN3, SPTLC1, CMC1, KAT6B, CDH6, CELA3A, TMPRSS5, FER, EFR3B, MVB12B, PPM1B, ARPP21, UNC5D, GLRA1, RTL3, TUT7, FOXA1, FRMD4B, ARHGEF28, MDFIC2, TBX3, MPHOSPH6, MKI67, GJD4, PBX1, IL1R1, MT4, GABRG1, SLC39A11, ARHGAP24, GOLM2, TRIM45, RFX8, PLPPR1, SLC9A8, GCLM, CDH11, DYNC1H1, SNX9, OLIG1, CDK14, FMN2, TACC2, PEX14, SOCS2, PPP1R16B, SV2C, GADD45A, PCM1, ROR1, MAB21L2, KLF5, TBC1D23, BCKDHB, BDKRB2, ITIH5, HIP1R, ANKRD34B, CNTD1, SUMF1, ALK, TMEM252, ARRDC5, SPRYD4, EPYC, BAIAP2L2, DCN, PXDNL, PTGFRN, MRPS6, INSM1, HS6ST2, CRYL1, RBP1, EMD, TTC34, UBE2U, PTPRT, DHX32, FOXN2, KLHL14, LSR, EML1, CFAP92, SLC1A2, CCDC39, CNTN5, CDC14C, ARHGAP21, PTHLH, REPS1, CALHM2, PLCXD3, TMPRSS11A, GLYR1, SSTR4, PMAIP1, MTIF3, HUNK, PLCL2, ERG, PUM1, MATN2, GPD2, KHDRBS2, CENPT, ACOT6, ZNF407, PRKX, DNAJB12, UNC13C, OCA2, ZNF483, FAHD1, UBE2E1, LGI2, WWP2, TMOD1, FOXN3, EVX2, FAM9A, IQCJ, ACKR4, SEPHS1, ASB5, PTPRM, ADAMTSL3, FANCC, JAML, ACACA, NPAS3, EBF1, NDST4, EPHA4, LCORL, CCDC70, TPD52L1, MBNL3, DENND1B, BMPR1B, PLAC8L1, ISL1, PPARGC1A, OSBPL11, C9orf85, TMCC1, EXOC6B, MED30, PHF21A, SYT13, NRK, HDIP1, NOS1, PHACTR2, CACNB4, KLHL4, SLITRK6, TRIM24, CEP295, THADA, ARL6, RBM26, PHF2, HAS2, WSCD1, MAGED1, SDK1, SORBS1, HOXB1, PIK3AP1, CNMD, SLC28A3, JUP, ADNP, ANKRD50, KANSL1L, ACER2, SFSWAP, TRPS1, GDF3, TBC1D8B, MUSK, PRND, CFAP95, TBL1X, TC2N, IGFBP3, FOLH1, KIRREL1, KIF2A, P2RY1, ENTREP1, BEND5, RRM2B, EIF4EBP1, CSF1R, ALG2, SMLR1, CCBE1, NPHS2, TGFB3, GNB1, STARD9, GPR135, GRAP2, BEND2, ABHD10, TM4SF20, SALL1, SMIM10L2A, DESI2, CCDC184, BBS9, MAP3K7, SEPTIN9, TPD52, HPS4, ABCA13, PRR20B, IMPG1, SLC22A2, TMEM220, STON1-GTF2A1L, BMP3, KDR, LEPROT, CILP2, RBM33, MAGEB16, ADA2, FCHSD2, EGR3, MYO18B, CNKSR2, IRX1, CLVS1, MTX2, PKIB, ITGA4, IFNAR2, PAX8, RBM24, COL4A3, LANCL2, COG7, COL13A1, IL15RA, TNFRSF11B, FA2H, NALCN, KCNN2, SHANK2, RORA, MTUS2, MACROD2, SOX3, CD36, KCNK5, TRPM6, ALPK3, CLIC5, TIMM44, NCOA5, AFF2, KCND2, NKD1, ROBO2, TMEM236, MYO16, ZNF860, SMIM31, CADM2, RCVRN, FOXK1, COMMD7, FBN1, XPNPEP1, DNAAF6, BZW1, TAMM41, C3orf52, SASH1, CEP162, MSANTD1, ACTL7B, DLD, NUDT7, CAPN9, SLC2A9, XKR7, NTNG1, HADH, LYRM2, FGF13, NPTXR, SOX5, SESN3, AFF3, TMEM171, TMEM170B, PDHA2, GHRH, MYO18A, DNAH5, UGT2B10, CRYZL1, TEX101, RAPGEF6, LAP3, GRK5, LPCAT2, MANEA, HABP2, EID2, NPAS2, DNPEP, USP28, PTPRS, CLPSL1, RAD51B, FRMD6, ST18, TIPE3, CPQ, DTX2, EFCAB11, EPHA3, LHX4, TPH2, MSRA, MYT1L, RNASET2, RXFP2, ZNF385B, MTHFD1L, CFAP20DC, JPH1, P2RY12, AKNA, ZBBX, IQCK, SERTM2, INO80D, KLF13, OAZ2, ARHGEF38, RAMP1, RFX4, PLPP3, TPRG1L, LRRN3, LSAMP, MGAT4C, LGSN, SPMIP5, KCNA4, SLC26A7, GSAP, CCZ1B, JAK1, SPANXN4, DSG1, ARFGEF1, MITF, SMIM3, NTRK2, FAM117B, SECISBP2L, PSPC1, ARL6IP5, DLG1, AHCYL2, SEM1, HAPLN1, TEX13C, GCNT1, LONRF3, ARSG, CYP2B6, TCP11, CRYBA2, FXYD4, PTPRG, ZDBF2, MFAP3, PTPN21, PPP2R2A, ARFIP1, DPP10, PRDM2, SLF1, AKAP8L, PAPSS1, PPP1R12B, FBXL7, INHBA, NHSL2, RBFOX1, ZBED11, PSG3, FAM135B, NEDD1, CDYL, LRRTM3, GRB2, MID1, GARIN1B, TMPRSS15, GNA14, NUP214, ARFGAP3, KCTD16, PHACTR4, NCKAP1L, DOCK5, CTSD, OPCML, WDR27, CDK20, FAM9B, LAYN, ZMYND11, NPTX2, CEBPG, C1orf94, OSTF1, ATP5F1E, RFX3, EXOC7, KCTD18, OGDH, MREG, SH3RF1, GABRG2, MYOM2, TRPM3, LY75-CD302, ERVFRD-1, POU4F3, XYLT1, SMIM23, CELF2, CDRT4, SHISA2, ATG4C, CHRNA1, CLNK, PTPN13, NSG2, GNA12, ARHGAP28, ZNF536, FAR2, KCNJ11, MSN, STXBP6, ASAP1, SNRPB, GABRA6, HMCN2, HAPSTR1, ADGRG2, MAPRE2, COMMD9, TMC5, KCNK3, GYPC, PCDH19, MON1B, VWC2, SLC24A2, AKAP1, KLF12, B3GNT5, MTURN, HAUS3, GPR31, C5orf63, EFCAB12, GRIK2, HHAT, PHF24, CACNA1E, ACVR2A, GRID1, SLCO4C1, PTPRD, C1QTNF3, SPRY1, KITLG, VWC2L, PHACTR3, NCOA3, KCNH5, LHFPL2, CSF3R, CCDC149, TERF1, CDK5RAP2, RAB3GAP2, FBH1, LRGUK, SP3, CEP112, WNT7A, DACH1, UXS1, MGARP, PBX3, RIN3, PILRA, TRIP10, NRIP2, TPPP3, CREB5, PRAG1, MCHR2, ARHGEF4, PNMA8A, PHLDA1, TAFA2, MC4R, NKX6-2, CLEC3A, SPANXN3, CPSF6, SCAND3, IGFBP2, GLIPR2, PARP11, C1QL2, NEUROG1, POU4F2, ARL4A, TUSC1, LDLRAD2, C8orf34, ITGA6, GDAP1, ZNF609, CLPB, RNF133, PRLR, ABCA4, ZNF697, PHTF1, GOT2, RASSF10, GREM2, ABCC1, NF1, CKS2, ZBTB18, SPIN4, SLC34A2, SEMA6D, GNPDA1, SNAI2, TMC1, ASPHD2, MAPRE3, SNX24, UBIAD1, PPP1R3E, RAD23B, FIGNL2, PTGR3, OSBPL3, CCDC97, FAT1, KIF4B, ESR1, NRP2, PPL, DGKH, S1PR2, ARHGAP12, KIF21A, SYK, GATAD2B, ZNF462, GYG2, PXK, SCARA5, CAPN2, UPRT, OR4D1, SGCD, SORL1, TRABD2B, PPP2R1B, PLXNA2, SLC4A7, TNRC6B, BATF3, ATP2C2, SESTD1, SEC11C, MAPKAPK2, CNGA3, KIAA0513, CFAP69, GPR26, CDH18, PMFBP1, ARHGAP6, MSR1, TNIP2, SMYD2, ATG16L1, PNOC, EMSY, MMD, STYXL2, TMTC2, MMP16, PURG, FREM3, STARD13, FGF3, LRRTM4, RBBP6, PIK3R5, OR6X1, PCDH8, TNFRSF19, TBC1D9, ZHX2, FTH1, DEFA5, CLSTN1, FABP6, PRRG1, CCN3, JARID2, DYRK1A, PIK3CG, FHIT, SLC22A6, ADRB2, B3GAT2, MKRN1, ABCG1, SMAD2, SCNN1G, IVNS1ABP, ALDH3B2, ZNF618, BFSP2, CNTN6, MAP3K4, PDZD2, POM121L12, DGKB, TBCB, SLC36A1, LIMCH1, PRLHR, EML6, CHRNA7, XRN2, EPHA6, SNCAIP, TMEM72, RASSF9, EXOC5, PRRC2C, GRTP1, AKAP14, MX1, MBP, EGF, NFATC1, USH2A, FAM133A, SH3KBP1, RGMB, MDGA2, SERTM1, FBXO11, FOXP2, SEMA6A, PRDM1, GINS1, CA4, GPM6B, STOX2, PEPD, XPA, RS1, CLRN2, SHOX, TMEM64, ATP11C, CDC42BPA, DCUN1D1, TRIM71, GSG1L, COL4A6, C8B, BANK1, CYLC2, SLC6A15, PRKCE, STK32B, SLC6A20, FBXL14, PREX2, ALS2CL, OCLN, TRAPPC13, KCTD3, BTBD3, EPB42, TMED10, USP54, CYB5A, ICE1, RREB1, SYNDIG1L, MATCAP2, C1QTNF7, DLK1, CCDC63, MYH11, BMPER, NRP1, THSD4, PCDH10, EHBP1, CLXN, APBB2, SKIC8, LUZP2, FOXO1, PGCKA1, GORAB, POMGNT2, EPHB3, EMID1, PRR5L, ABTB2, PAWR, IL34, FAM124A, EEF2KMT, RSU1, CPEB4, SPATA13, CHMP7, GAPVD1, MAPK4, EOMES, KBTBD8, PRUNE2, OPALIN, RAB2A, SYNPR, DEPDC1, TNFSF8, RPH3A, AADAT, ZNF648, CUX2, PRKAG2, CNOT2, TG, G2E3, GPAM, NUDT12, TUG1, DENND1A, TMEM47, LRMDA, SLC38A1, TSKU, NMBR, PDP1, RAP1GAP, FBXO48, PLCG2, TRIO, EPHB1, DHFR, CHST9, MAST4, EXOC1, RRAGD, KCNMA1, TP53INP2, GUCY2F, ABHD12, PRELID2, TPP2, SLC30A10, DYNAP, ZFC3H1, ATP10B, SLC38A3, HNF1B, TAGLN3, MST1R, TMEM158, ADAMTS16, ETNK2, CACNA2D1, OLFM2, OAT, DGKI, ALKAL1, DYNLRB2, TMC7, DCD, LINGO2, SLC15A4, NSUN3, NRG3, MYL9, MZT1, TSHZ3, BCL9, CHRM2, AKR1C1, ANXA10, PDIA5, SLC7A11, MTHFD2L, ECE1, BTRC, CCSER2, NID2, ANGPT1, CSTF2T, HNRNPDL, UCN, PNLIPRP1, FOXI3, ARAP2, PIM1, TBC1D2B, PXDN, MOCOS, BRINP1, L1TD1, ATP9B, PPP2R5A, VSTM2L, FAM180A, IDS, HSPB1, OTOL1, LEPR, PRMT2IP, AGPAT4, GRIA3, ANKRD34C, GLI3, PCDH7, TGFBRAP1, CELSR1, LRRC4C, F2RL1, CD109, GSX1, C1orf87, ARG1, PPP1R3A, KRTAP5-1, LOC124906010, NFIB, SPANXN1, EMX1, COL5A3, FHDC1, PIEZO2, SLCO2A1, SMIM30, CTIF, PABPC3, STK17A, CES5A, FAT3, NRIP1, MYLK3, CSF2RA, FGF14, PLXNC1, HTR4, CRIM1, SGCG, MED15, MSI2, FAM168B, GLRA2, ESYT2, BLCAP, DMXL1, RHBDL2, PALS2, TMEM38B, SERPINB6, IFNA2, ACVR1C, TMEM154, ATP5PO, ANKRD55, PSAT1, MYCBP2, GSG1, CFAP47, BSX, ADAMTS18, GRIK3, NKAIN2, PHYH, BICD1, TAFA5, TCP10L, CDH2, NDRG1, TLE3, SLC35F3, PABIR1, MFHAS1, WDR72, SNX16, TTC1, FBRS, NRG1, HPD, SLC2A10, FASLG, ARHGEF26, PHLPP1, CFAP298, UGP2, SCRG1, PAK4, AUTS2, ETV1, HERC1, GPC4, IQGAP2, LTBP1, TMEM106B, ERMP1, RNF152, PANX1, ZNF366, IRX5, BARX2, DAAM1, PHEX, RASL10B, MDFI, FAM9C, STK31, DRC11, FLRT2, CCNY, OR6A2, CD2AP, ACTR3B, SERPINE2, VWDE, KRR1, PHYKPL, FOXB2, CPS1, TSPAN8, ADAMTS9, NDUFAF6, MARCHF11, TNN, ITGB5, ADAR, FSTL5, ARL14EP, GPR37, SLC2A14, BRINP3, DAB2IP, IL1RAPL1, CUZD1, ISL2, KCNJ10, HPCAL4, MCM8, SPECC1, GZMH, CA10, NCKAP5, AR, SLC8A1, SCN1A, CD247, CSRP2, FGF20, HTR7, MYH2, RALA, SLC6A17, INPP5F, COL4A1, ARL6IP6, MRPL15, ARHGAP15, PRDX4, ME3, RAB15, NXPH2, GARRE1, WEE1, DPPA5, KCTD8, KCNE4, SEMA3E, SYT7, PHACTR1, MICAL2, MBL2, ACOT13, TTC39B, ANKRD66, HAUS1, TAS2R7, THOC1, LMAN1, MICAL3, PLD5, LARS2, BCL2L14, MTAP, SEMA3A, TTPA, SREK1IP1, TGFBR2, TMPRSS2, CDKAL1, TSHZ2, C2orf92, SPATA16, SZRD1, APOB, NTPCR, PRKAR1B, GPAT3, MPHOSPH8, GCFC2, ATP12A, CHD9NB, BICRA, PLA2G4C, ATRN, ABCA1, NANOS1, NFKB2, MCCC1, SLC38A11, PDE3A, TFAP2C, RDH10, NYAP2, RUNX2, MYO1E, TNNI3K, MYO5C, RPS29, ANO5, ERLN, CSMD1, GRIA4, ATP9A, RAPGEF2, SLC13A3, IL18R1, TTC6, DUT, SOD3, AGK, CSF1, B4GALNT2, ZMAT4, PKM, CLCN5, GNE, NIBAN2, LUZP1, ANKRD33, ASXL2, PDE11A, NEGR1, RGMA, XIRP2, TTC9B, FZD1, CRX, NIPA2, SEMA3C, FGD3, PDSS1, SYNDIG1, DEGS1, UGT1A6, ADAMTS3, LBP, EZH1, HSBP1, AKT1, DLG2, GSN, RTN4IP1, EYA1, CSN2, CTNNB1, SNAP91, ACSS1, CHST15, BDNF, SYTL3, DDX47, RAB32, CXCL17, ARB2A, CDS1, GLCCI1, SYNPO2, OLIG3, HTR2A, PIWIL1, WWOX, PIP4K2A, SMPD3, LGALS8, SETBP1, FAM47E-STBD1, MED13L, PKDCC, ZNF862, MLN, MDFIC, RCAN1, C4orf33, TRAK1, ZNF281, MOBP, MYRFL, KCNC4, ATXN7L1, GNPDA2, PLEKHG1, CEP68, MOXD1, PRL, STRIT1, EBF2, MSRB2, ZBTB16, LCA5, FNIP2, USP7, DACT1, OSBPL6, CDK15, SLC39A10, CLINT1, ANK3, PRF1, SAMD5, SLC25A12, HCN1, DCC, FGD2, KCNAB1, PDE8B, DLX6, NPFFR2, ZBTB20, INTU, FEZF1, BORCS5, C1orf159, ZFPM2, GAS2L3, CACNA2D3, TMEM200C, KDM4B, AMELX, WDR64, UQCC1, RIPPLY3, CDH1, MORN4, ZNF717, OSR1, SH3BP5, KCTD15, COL21A1, KBTBD3, C11orf87, OTOS, MSANTD4, KATNBL1, NRIP3, LIX1, AMOT, PRNP, IFRD1, ZNF423, PALLD, NUMB, KLRK1, ITPR3, SERP2, PACSIN1, CCDC179, HDAC9, IMPG2, MNDA, DSTYK, ACTBL2, PROK2, FERD3L, IBTK, E2F6, MT1HL1, RASGEF1B, GRHL2, PDE4D, ADGRL2, GBE1, PPEF2, SCN8A, SLITRK1, SLC13A2, ALCAM, PPIC, SCIMP, SDC2, FAR1, ANO4, SGMS1, TMEM273, LHFPL1, PSME3IP1, ZWINT, PCLO, SYT10, MIS18BP1, CYB561D2, COA7, KCNH2, RELN, RAD18, IZUMO3, PPP1R14D, EPB41L5, GAS1, MMAA, HTR1A, THSD7B, RUVBL1, GRIN2A, KLHL32, PKN2, GRIK5, TANGO6, ADAM29, DTNBP1, MAP2K5, RNF217, DOCK8, GPR34, ZNF687, KCTD10, ATP2C1, LHFPL6, RRP15, CHAT, NOSTRIN, NPIPA7, ATP13A2, ALDH2, DAP, C8orf88, DAB1, PCBP1, PCDH15, ZSCAN25, CD1D, PPP2R2B, RNF181, DDAH1, CD200, GRM1, ALDH8A1, MEX3C, RNLS, DCTN6, RGS10, THSD7A, TBC1D21, FGFR2, KLHDC7A, TEKT4, RAB35, RALYL, SPTBN4, CHRM5, TAF4B, TENM2, PTBP2, TMEM131L, GALNT17, OR51M1, CDH12, FAT4, KATNIP, NHS, PRKAR2B, NMS, AAGAB, PPP1R3C, SCNN1B, PDZRN3, CDC6, SLC19A3, ANKRD7, DHRS3, FOXD1, NXT1, CLIC3, C3orf38, MYO3B, CCNA1, SPACA3, NPY, RESF1, GABRD, PRODH2, GOLGA7, CABLES1, C12orf71, AIG1, SLC46A1, CLEC5A, DPYSL2, CHIT1, RTL5, IFT80, GSTO2, NRCAM, CLCN4, TENM4, ZNF521, MAPKAP1, ERRFI1, FAM174B, TMEM132E, BCL2, NMNAT3, CADPS, ADCY8, WSCD2, MAD1L1, SSPN, PPP2R3A, FNDC3B, LMX1A, ANO10, GK5, SIX2, GRIP2, CCDC148, PAFAH2, MLC1, EPHA7, NID1, SYNE2, TLE1, NDUFAF5, DIPK2A, ARID1B, EPHA1, HNRNPM, PTPRZ1, CFAP77, SLC38A4, AGO4, RALY, TLE4, NCOA2, FZD7, ZFAND3, SPATA6L, RPLP1, MRPS30, SORCS1, PIRT, CA6, RHBDL3, PLPP5, TBC1D14, LARGE1, NRXN1, ARPC1B, DAOA, ERCC4, ADAM23, ARX, F11, ANGPT4, WDR36, IL16, TMEM17, MTSS1, BTG2, GPR55, COLEC11, CACNA1S, SLC7A8, LPAR6, PAK3, CNTNAP2, RAD51AP2, WIPF3, MYBPC1, LAMB1, GPATCH2L, HSD17B4, TMX3, UNC93A, SLC29A3, RPA4, GPR139, CHD6, A4GALT, PRKCD, MSS51, IQUB, CLVS2, SPTBN1, PFDN4, STEAP3, NPSR1, PLP1, PREX1, GBA3, MARCKS, CNTNAP5, DYNC1I2, PAH, ADPGK, TOX, FRMD4A, TSN, LYZL1, RAPH1, FAM171B, SERBP1, CTBP1, CCDC68, TRIM36, PDSS2, COL18A1, CD8A, ID1, VCX3A, RAB30, PPP1R2C, GOLGA6L2, PF4, ASNS, HSPA4, RIMBP2, NAGA, CAMTA1, ASAP2, CCM2L, ARHGAP22, CRHR2, HYDIN, SMIM13, UGGT2, ST6GAL1, SLFN11, LEP, TIAM2, SCG2, FAM50B, CR1L, ASCC3, RPL22L1, UNC80, RABGAP1, MRPS28, SYCE1L, MFSD2A, FAM204A, KIAA1210, ACP3, UBE3A, MECOM, AGPAT3, CCSER1, GPM6A, CBLN2, CHAC2, MRTFA, PACRG, INIP, CTNNA1, CDC7, PODXL, PTPN14, MEGF9, SLC35D3, TET2, SIPA1L2, GLRX3, CDS2, MPZL1, NTM, CDH23, RAB3C, DRD3, PSEN1, EDN3, PSMD4, GC, SOX6, DMAC1, DNMT3B, PSMB1, RMP64, EDIL3, POGLUT2, SLX4IP, POFUT3, YTHDC2, NHEJ1, C18orf54, FAM170A, CPM, ATP1B1, SLC6A5, NRF1, ANK1, PKD1L1, CEP57, PDZD4, ZSCAN20, PCCA, SLC30A5, CSNK1E, APBA2, ARHGAP20, COL15A1, ACVR1, CLEC2L, DCLK1, SFMBT2, CCDC81, APP, AQP9, CCDC125, SMIM43, LRIG3, ASIC2, SLC8A3, PARK7, TMEM114, CDH20, SLC17A6, SERPINA7, OR10D3, RARB, ADGB, SPATA22, CTNND2, SMC3, ASB1, ZBTB8B, FILIP1L, ADAM28, TLK1, GRIP1, PWP1, MACF1, ENOSF1, SLC40A1, TMEM144, AKAP9, MRAP, SYNJ2, ADARB2, COL23A1, FKBP4, RIPOR3, CDK6, BICDL1, LZTS1, SLC22A1, COLEC10, KCNJ3, EDN1, RAB11FIP3, SVIL, PPP2R3B, ETV6
